Paper: PMC11992084
Source: Rummagene, which extracts columns of genes from supplementary tables. Genes are given as human symbols even where the study used another organism, and not in the table's order.

Column: 41467_2025_Article_58420.nxml-Table_1-Nearest_gene
Genes (17): ADCY3, ALKAL2, BCDIN3D, BDNF, DMD, ETV5, FTO, GNPDA2, HNF4G, MC4R, MTMR3, OLFM4, POC5, SEC16B, TFAP2B, TMEM18, ZC3H4

Column: 41467_2025_58420_MOESM3_ESM.xlsx-SupplData5-Unnamed_12; 41467_2025_58420_MOESM3_ESM.xlsx-SupplData13-Unnamed_8
Genes (16): ADCY3, BCDIN3D, BDNF, DMD, ETV5, FTO, GNPDA2, HNF4G, MC4R, MTMR3, OLFM4, POC5, SEC16B, TFAP2B, TMEM18, ZC3H4

Column: 41467_2025_58420_MOESM3_ESM.xlsx-SupplData6-Unnamed_10
Genes (8): ALKAL2, FTO, GNPDA2, HNF4G, MC4R, MTMR3, SEC16B, TFAP2B

Column: 41467_2025_58420_MOESM3_ESM.xlsx-SupplData9-Unnamed_5
Genes (9): DGKG, DMD, ETV5, FTO, MTMR3, POC5, SAE1, SEC16B, ZC3H4

Column: 41467_2025_58420_MOESM3_ESM.xlsx-SupplData9-Unnamed_24
Genes (6): DMD, ETV5, FTO, MTMR3, POC5, ZC3H4

Column: 41467_2025_58420_MOESM3_ESM.xlsx-SupplData10-Unnamed_6
Genes (16): ADCY3, ALKAL2, BDNF, C5AR1, DMD, FTO, GNPDA2, HNF4G, IGF2BP2, MC4R, MTMR3, NCKAP5L, OLFM4, POC5, RASAL2, TFAP2B

Column: 41467_2025_58420_MOESM3_ESM.xlsx-SupplData11-Unnamed_3
Genes (8): BDNF, ETV5, HNF4G, MC4R, OLFM4, TFAP2B, TMEM18, ZC3H4

Column: 41467_2025_58420_MOESM3_ESM.xlsx-SupplData12-Unnamed_1
Genes (16): ANKRD27, ANO4, BLTP1, CALCR, DPP9, GIPR, GPR151, GPR75, KIAA0586, MC4R, PCSK1, PDE3B, ROBO1, SPARC, UBR2, UHMK1
